Paper: PMC6527924
Source: Rummagene, which extracts columns of genes from supplementary tables. Genes are given as human symbols even where the study used another organism, and not in the table's order.

Column: bsr-39-bsr20190389.nxml--Variables
Genes (7): CEBPA, WT1, IDH1, PTPN11, IDH2, DNMT3A, NPM1
